Source: Rummagene, which extracts columns of genes from supplementary tables. Genes are given as human symbols even where the study used another organism, and not in the table's order.

Genes (59): MARCKS, CMTM2, CLEC7A, CYP1B1, ADM, MAFB, CYP27A1, TREM1, EPCAM, TMEM176A, FCN1, TNFAIP2, AQP9, IER3, HMOX1, TCL1A, PLAU, MYT1, G0S2, HBB, PI3, CD14, C5AR1, DUSP6, NRP2, IFI30, IL1R2, SYN1, FCGR3B, CHST15, FPR1, RPRM, PTGES, RAP1GAP, CSF3R, ZNF704, TMEM51, SLC7A7, HBD, TNFAIP6, RAB25, AIF1L, CFD, ALAS2, CTHRC1, SERPINA1, FFAR2, IL1RN, NCCRP1, CXCL8, SMPDL3A, TNF, MXRA8, FLNC, RBP7, PLAUR, SLC11A1, RBM47, LRRC25
Column: 41467_2017_2688_MOESM6_ESM.xlsx-b_Overlap_with_GEP_array-Unnamed_1
Caption: Whole-transcriptome sequencing (WTS) of 15 T-PLL vs. **4**  Supplementary Data 4

Genes (89): TLR4, KREMEN1, HCAR3, FOLR2, MLXIPL, IL40, TMEM150B, ZNF695, MARCO, RUNDC3A, FOXL1, NECAB2, SAXO5, PRKCG, TMEM132A, ANKRD30B, PYGO1, MYL4, PCDHB14, PLA2G7, SMAD6, PGBD5, EPHB3, NRG1, ETV5, C1QB, TREML4, TUNAR, SACK1F, STEAP4, RAB3IL1, MMP17, PTPRR, FPR2, ESRP1, MIOX, IL31RA, HAMP, S1PR3, TRIM72, STAB1, GLT1D1, KCNJ2, C1QA, C1orf210, TKTL2, HR, IFIT1B, DGAT2, CDC42EP1, IRF6, WLS, TAS1R1, SIGLEC1, LAMB4, PALD1, CLEC4E, LAMA3, TNFRSF12A, ATP1A4, CD300E, GRB7, C1QC, HCAR2, BICDL2, LHX3, SELENBP1, GPR84, TBX2, PDIA2, TMEM176B, TNNT1, TGM3, NWD1, TMEM151A, PLPP3, VGF, MMP19, FFAR1, DLX3, WDR38, SFTPD, RHOV, FOSL1, ULBP1, EPHB2, CCR1, SEMA6B, LRG1
Column: 41467_2017_2688_MOESM6_ESM.xlsx-b_Overlap_with_GEP_array-Unnamed_2
Caption: Whole-transcriptome sequencing (WTS) of 15 T-PLL vs. **4**  Supplementary Data 4

Genes (75): OR2L13, ZNF385D, TDRP, GNAZ, SLC8A3, SPX, ARHGAP6, MYO18B, PKHD1L1, TRIM40, RGS6, ABLIM3, ELOVL7, CALHM5, PF4, SPARC, GPC5, PLAAT1, EHD2, CLU, KLHL4, C12orf42, EGF, DLGAP1, ACCSL, CALD1, PDGFRA, MPIG6B, EVC2, CDH9, EVC, NPR3, NPTXR, CCR8, PCYT1B, C1orf87, LURAP1L, RNF17, TRPA1, HYAL4, CCDC175, GSTA1, ENKUR, PRKAR2B, F2RL3, ADRA2A, DYTN, MMP1, TRAPPC3L, RBM24, FGFR2, ANO2, BRS3, MYL9, AVPR1A, SPSB4, LY6G6F, CHST8, SIM1, ARMC3, GLYATL2, SFRP5, PROS1, GUCY1B1, DNTT, LTBP1, MYCT1, UGT2B28, TMEM40, MUC16, SEMA5A, CLEC2L, PTPN3, CFAP161, PVALB
Column: 41467_2017_2688_MOESM6_ESM.xlsx-b_Overlap_with_GEP_array-Unnamed_3
Caption: Whole-transcriptome sequencing (WTS) of 15 T-PLL vs. **4**  Supplementary Data 4

Genes (396): HSPA6, MAOA, CSNK1D, CCND1, H1-0, COL6A2, KLF4, SLC43A2, BRSK1, MTCP1, RBM33, ACVR1B, PELI1, ABHD5, MAP3K2, VNN2, RHOB, EPAS1, ETF1, CA1, KYNU, EIF4A3, SERPINF1, CXCL16, ITGAX, ITPRIP, LMTK2, FBP1, SUSD4, RGPD5, IGSF9B, LILRA2, SLC35A2, YTHDC1, PPP1R15A, MED30, ASPH, H2AC20, NCAPG2, NOCT, SLC4A1, MED26, BAIAP2L1, FSCN1, SLC15A3, FOSB, S100A12, DDIT3, FLT4, TENM1, TYROBP, LDLR, RRP12, FZD6, TSPYL2, GRINA, DNAJC3, TPO, CORO1B, IFITM3, CKS2, KLF10, PRC1, ZDHHC11, UNC93B1, PRR7, HBEGF, LAT2, CD44, ATG14, PLBD1, KCNQ2, HROB, TCERG1, LY86, KLF6, PARD6G, CYBB, CDC14A, SIAH1, CR1, H3C4, LST1, ARFGEF2, RIPK2, NOD2, OSCAR, TCL1B, MCEMP1, HBA2, CD83, NEU1, RBBP8, CDA, RB1CC1, ALDH3B1, H2AC25, AGAP1, LILRA5, BRI3, PRRG2, RNF19B, LRATD2, NUDT14, FOXO3, YES1, BASP1, JAG2, HES4, NPDC1, BCL6, MED13, CCL3L1, CMTM4, BSDC1, HKDC1, MYADM, TGFBI, FCGR2A, DGAT1, IL1B, CFP, ZC3H12A, BTG3, CDC42EP4, CKMT2, CR2, LRP5, AHSP, SULF2, FAM209A, MS4A6A, SLC25A36, SHISA2, ADGRL1, PEAK1, PNPLA8, EGR2, H1-2, CA4, SLC25A24, PILRA, CDH1, SESN2, WWC1, GADD45G, H4C5, DLG4, RHBDL1, ID3, ATG2A, EGR1, SHTN1, PHLDA1, CTSZ, DUSP8, NINJ1, SIRPA, SPI1, GAB2, MXD1, DYSF, APOBEC3A, AFDN, H2AC8, ARHGAP32, CRB3, SH3TC1, H2BC5, ADAP2, CYP24A1, PHACTR1, CXXC5, CD59, ZDHHC23, HBE1, ABCA1, GABPB1, ZFHX3, OAF, ASGR1, PRMT2IP, STX11, FCER1G, IFFO2, CHKA, H2AC19, CDC50B, PER2, EAF1, NFKB2, HBM, IRF2BPL, CD93, KPNA2, ANKRD20A1, EFHC2, BYSL, MTMR11, GADD45B, ASGR2, GMNN, ATAD2, SMG1, GEM, PPM1B, ZBED3, HBG2, MUC1, CCL3, FOLR3, ANPEP, JUP, LILRA6, ATXN2L, PLCXD1, ANKRD36C, FARP1, CDS1, ALG3, SGK1, QPCT, CCL3L3, NAMPT, COXFA4L3, SPTBN1, NCF2, NEU4, TP53BP2, FAM53C, EXO5, BLTP3B, SPRY2, OPLAH, MAFG, TLE3, SEC14L1, DUSP10, SOD2, NLRP3, TMEM200A, LSR, CD1D, HBA1, EEF1A2, CD19, LKAAEAR1, MYO16, RASSF6, REC8, LILRA3, CALHM6, RPRD1B, CEBPA, GPBAR1, POLR1F, ANK1, LMNA, ARHGEF4, EPB42, ATF3, SQLE, PLEKHO2, PTGDS, FCAR, ZNF462, DNAJA1, HCK, RTKN2, POLB, PER1, HMGA1, LTBR, WHAMM, YBX3, TRA2A, ZNF165, H1-3, COL6A1, MERTK, P2RY13, HK3, UBE2A, LYN, NCF1, SIK1, WDR5, H2AC21, MMP25, TRIB1, H4C1, TAGAP, AIF1, IER5, EMP1, FXR1, AGO2, H1-4, SIGLEC14, RENBP, TRAF4, IFIT1, HSPA1B, RNF213, PTTG1IP, CWC25, RAB11FIP1, PRAM1, BIRC7, SLC31A2, IFRD1, ARHGAP27, ATP1B1, CLIC4, HBG1, CSF1R, PPP6R2, RLF, ALOX5, NET1, TMEM125, GCAT, TMEM88, LTBP4, RRAGD, DMRT2, AHR, HNMT, HLX, CD163, CIPC, FGF9, CRISPLD2, ACSL1, CFAP20, RND1, ASIC1, ALPL, ZBTB43, LILRB2, ARL4A, IFNGR2, ARHGEF37, SERTAD1, PIGA, THUMPD2, SREK1, JMY, SYAP1, FBXW7, ZC3HAV1, TUBB2A, TP53INP1, SIPA1L2, SCD, CELF2, IRAK3, PDE6G, IFIT3, ATG101, MPZL2, ADAM23, MS4A7, CARNS1, H2AC18, GAS7, CLEC4A, LILRB3, CD300LF, SLC25A37, BLK, PGGHG, MYC, RELB, VCAN, IFIT2, PLXNB2, CD79A, IL13RA1, PANX2, FGR, RBM39, LY6E, MCOLN3, SLCO3A1, CD68, HILPDA, MAFF, DDX21, IGFBP5, TYMP, PTAFR, DDX39A, ZBTB16, CEBPD, GPER1
Column: 41467_2017_2688_MOESM6_ESM.xlsx-b_Overlap_with_GEP_array-Unnamed_4
Caption: Whole-transcriptome sequencing (WTS) of 15 T-PLL vs. **4**  Supplementary Data 4

Genes (175): ADTRP, FYN, CHN2, MBP, C12orf75, PJA1, S1PR1, ZNF792, ITGB5, TSPAN9, KLHL22, CDC14B, TIGIT, COLQ, ACRBP, PRAG1, GIMAP5, LIMS1, CLEC1B, H3C10, ST8SIA1, DISC1, RAB11FIP5, RNF214, CTTN, IL16, HCST, PVRIG, LMTK3, KIFC3, HPS6, TNFAIP8, EPG5, RGS1, SGPP2, IL18BP, CNTNAP1, RGS18, CST7, BCL2, PCED1B, MAPK13, STAT1, GIMAP4, GIMAP6, SIRPG, ZNF185, JAM3, ELAPOR1, EFHD1, SLAMF6, UBASH3A, AKAP7, TPST2, ATM, MTURN, RBPMS2, NINJ2, MAT2B, TNFSF4, SPRYD3, PYHIN1, SRSF8, TSPAN33, INKA1, NMT2, TRIM22, RAB27A, GZMK, SEPTIN5, IL32, TGFBR3, JUNB, PAM, KLRD1, RIPOR2, PRR5L, PHACTR2, CD84, NR3C2, GIMAP2, BTN3A2, CRLF3, CDH23, PLCH2, GBP5, ABCC3, ICA1, IL2RB, GZMH, ARL6IP5, ETS1, PTPRM, SERPINE2, CDKN1B, RAB27B, GNLY, ACSL5, GZMA, MAN1C1, CENPK, KIF5C, GBP4, ZNF683, MEOX1, ZBP1, WIPF1, CXCR4, CTDSPL, MAF, SYTL2, ACACB, SAMD14, MPL, CA2, H2AC6, CCL5, GRAP2, MMD, CD2, BTN3A3, ADRB2, S1PR5, EOMES, MAP3K7CL, CXCR3, TRABD2A, ZNF831, ZNF101, LAG3, DKK3, M6PR, LCK, PI16, LRFN3, PDE4B, ALOX12, ARHGEF3, FAM170B, F2R, TRADD, FCER1A, CD160, VCL, SELL, SIGLEC10, YME1L1, FCRL3, HOPX, CHMP6, MYB, GIMAP1, VAV3, RUFY1, DAB2, CD8A, RECK, IL18RAP, CDK6, C19orf12, ITK, LYAR, NKG7, THEMIS, APOBEC3G, ITGB1, FCRL6, CXCR6, TMEM158, ZFP36L2, TLN1, SEL1L3, TMEM140, SYT11, SNAP23
Column: 41467_2017_2688_MOESM6_ESM.xlsx-b_Overlap_with_GEP_array-Unnamed_5
Caption: Whole-transcriptome sequencing (WTS) of 15 T-PLL vs. **4**  Supplementary Data 4

Genes (652): PALM3, PCDHB2, OR4C46, MLH1, IGFLR1, IFNA14, DLX6, OR13C2, PRTG, UTP20, ERMP1, HLA-B, PRAMEF2, CYP2A6, AHNAK2, OR2W3, CDT1, CCDC33, GARIN5B, ADCY6, TMEM121, ZNF98, ITPKB, ADAT3, ZNF91, CMTM6, FAM90A1, TSPYL1, ZNF302, ADAMTS13, ZNF664, COL27A1, KRTAP17-1, OR1A2, CTBS, ZNF579, MCC, RNF43, HLA-DRB5, SLC36A3, ZNF283, TBC1D2, GPR142, TMEM255B, SEMA4D, MELTF, OR1N1, HLA-DQA2, ALPK2, PABPC3, UBAC1, IDH1, DCBLD2, S100A10, OR8H1, AMY2B, FOXE1, MTAP, KLK3, TRIM40, COLEC12, FAT2, CFAP96, DYSF, PEX6, AKNA, OR51Q1, DCTPP1, PEX10, KIF20B, CEP170B, POM121L2, ALS2CL, GSTM5, FAM184B, HOXA1, OR5K2, OR51I2, PHETA1, EZH2, HAVCR1, OR51A7, ATP1A4, OR2T27, PKHD1, RRP8, SCRIB, PSMB7, CABLES1, OR2Y1, GOLGA2, ADAMTSL4, PCDHB1, ADM5, FOXA1, LY6D, MPEG1, THNSL1, LRRC26, SRA1, PCDH11Y, PRDM1, SEC16A, GALNT11, BRI3BP, GGTLC1, SFRP1, BCLAF1, ANLN, FRG2C, BEAN1, CADM1, PSG6, EXD3, C6orf132, KRT85, SRGN, ODF1, TSPYL6, ZNF254, OR1L6, LCN12, MDFIC, OBSCN, TMEM245, LILRA3, CDSN, REXO1, PCDHB13, ACTBL2, CBY3, VSIG8, SARDH, PRKACG, CNDP1, CTU2, FAM120AOS, RFPL1, LMOD3, CPNE1, MUC5B, PTGER1, RPL14, PCLO, ZNF219, KIR3DL3, DMRT2, EXOSC3, RPAP1, CNTNAP3B, SHROOM4, AVPR1A, OR1E2, TSC1, WDR31, RD3, LRRIQ1, PTPN18, PLIN2, MAPK6, ESPNL, UBAP2, SLC10A2, KCNN2, TRIM38, FNBP4, TBP, WDCP, NCOA3, PNPLA7, HLA-DQA1, RIN3, TAS2R19, MUC20, TGIF1, KIF27, CEMIP2, GOLGA6L2, IL17RC, PODXL, CELA1, INVS, ZNF772, PTPRZ1, KRT24, NEB, TOX2, MC5R, RBM11, OR51T1, CARD10, CDC27, OR7G3, KDM4E, FCN2, TSR1, FBXO2, PCDHB15, KANK3, GJB2, SIRPA, RNF183, KRTAP21-2, CCR5, CWC22, C9orf43, DNAH14, PCM1, AAK1, SPATA31D1, DYNC2I1, ATP13A5, HOXB1, SAPCD2, HMCN1, ARSG, POTED, H1-1, SCN7A, OR3A2, BTNL2, ANKRD18B, GPR50, RYR3, KLHDC7B, RAD23B, KRTAP4-3, TSACC, KRTAP1-5, UGT2B15, SLC22A1, RANGRF, TRPM1, MAML2, APOBEC3H, SPATA31E1, PRDM2, KIAA0586, SFTPA1, DRD4, OR1J2, PTPRQ, ZNF527, ATP10B, CLCF1, ZNF462, PCGF6, OR52E2, CCDC66, TAS2R8, HOMEZ, LIPN, RIC8A, PCDHB5, MUC17, SFT2D1, IFT140, ZNF142, ZBP1, CTSH, TET2, MUC16, OR2T11, OR2T12, TDG, OR4K15, CMKLR1, IFNA16, TTLL11, DLEC1, GPR35, BSPRY, THSD1, GNAT3, SKIDA1, SEMG2, MYH7B, CCER1, SCRN3, NUMBL, OR13C9, FLT3, CDHR2, ELOA2, VN1R2, ZNF708, WDR81, ARHGEF39, MMP15, KIT, RNASEL, BRCA1, OR10H4, BAIAP2L2, MSH3, OR2S2, LILRA1, BRCA2, ELP1, YBEY, CYP2A13, COL15A1, IDNK, ZNF419, BHLHE22, OR1B1, PDZRN4, ANKRD10, OR2T2, KRTAP5-1, ESRRA, HOXD9, NADK, PRH2, CRB2, ACIN1, SAMHD1, CIMIP2B, ZNF717, ATF1, RETNLB, ZBTB49, OR2T5, SLC41A3, OR2T35, RBM23, ALAD, C16orf96, HLA-DRB1, OR52E6, DSPP, BTN2A2, PPIL1, FRMPD1, MET, GGT1, ALLC, PHLDB3, HPSE, ABCA10, UAP1L1, TPSD1, TAF1L, GAL3ST2, KIR3DL2, SETD2, THAP11, KRTAP4-7, NUCB2, NME8, NTN5, SLC60A2, OR13C5, PRAMEF1, IL7R, AQP12B, ACAD10, INO80C, FANK1, ZDHHC12, MESP2, SPATA31F1, OR11H12, DHDH, OR4L1, OR1E1, EPPK1, PCSK5, DOCK8, PRAMEF4, C21orf58, ADAMTSL1, WDR38, MUC6, HELB, KRTAP29-1, KIF13A, FAM86B1, AK8, AMER3, OR52I1, PCDHB10, RP1L1, PCSK9, CLBA1, SETX, DEPDC5, OR5H14, ERCC4, ZNF610, GPSM1, GLT6D1, OR52E4, ZSCAN32, IFT74, PLEKHG5, PIK3R1, HYI, FPGS, ARSD, CD3G, SLC7A13, CLDN16, KDM1B, OR8I2, DDIT4L, ADAMTS16, ZFYVE21, PDIA2, PADI4, SOX4, MAP1A, GOLGA1, MAGI1, TTN, OR5D18, ILK, BRD9, TTBK1, CHD1, CLSPN, FLG, OXA1L, CAPZA3, EP400, GBGT1, IRF5, HS6ST1, ZNF563, FGL1, TAAR2, NEFH, OR5H15, KRTAP19-5, OR10J5, TTF1, SIGLEC12, SERPINA10, ZCCHC4, PCARE, OR5F1, SACK1A, DNLZ, PRAMEF12, TGOLN2, OR51B5, HRCT1, SLFN13, PIEZO1, SPMIP6, RBM12, TRPM3, FERD3L, PSORS1C1, OR5H6, ZNF880, MSH6, SLC39A14, C1orf210, SLC28A1, KDR, SBSN, KRTAP9-2, GIMAP7, DOK3, CCDC171, HLA-A, FREM1, PCNT, C19orf33, GCM2, SCAI, ANKRD53, WHRN, HEXD, GPRC6A, PIK3C2G, PCP4L1, ABCA13, ZNF844, OR5K1, OR5B3, PRDX3, FRG1, IFNA10, HYAL4, CCIN, KRT6A, CRLF1, PTGES2, CYP39A1, MOGS, STAT5B, IGLL5, CKAP4, PPP1R26, CACNA1B, PILRB, OR2G2, KIAA1671, TARBP1, DMKN, OR3A1, SPRR2E, BAAT, FNBP1, CYP4B1, HSD17B3, HYDIN, TMEM217, IFNA17, PRNP, PCDH12, VCF2, OR7G1, C9orf50, ZNF804A, AGAP6, ARAP3, OR13C4, LAMC3, ALOXE3, GABBR2, GARRE1, LCNL1, GRIN3B, PRRC2B, CLDN20, ALK, RIGI, LRRC56, PRUNE2, SETBP1, SDHA, ZFTRAF1, RIC3, ZIC5, PRSS3, OR5M1, JAK3, ZNF106, OR52K2, NUCLEOLIN, PYHIN1, PSPH, FAM171B, PTPN14, HLA-E, STEAP2, SURF6, PDE4DIP, FAM53A, ZNF169, ATM, UGT2B11, NGF, MLKL, RNH1, EGFL7, SMPD4, KIR3DL1, OR2C1, IFNA4, PRICKLE4, FAM193B, DCHS2, KAT6B, CBX4, PSKH2, CYLC1, PKD1L2, EIF2AK4, HSPA6, OR1I1, SH2B3, REXO4, CLK4, KIR2DL4, NFE2L3, KRT3, TLR2, RIOX2, ZFR2, ALDH1B1, KRTAP10-2, KIR2DL1, AVEN, PCDHA6, KIF24, CKM, GRWD1, ZIM3, GRIN3A, MUC4, PRM1, PTCH1, KRTAP9-8, CYP2B6, FOXD4L1, TPRX1, RPL3L, DND1, SVEP1, OR2T3, PGLYRP3, GCC2, PNLIPRP3, CASZ1, PPP1R1B, GAA, CMA1, SPAG8, FCAMR, ZNF233, FRG2B, KISS1, ZNF598, EPS15, OR1N2, WDR73, WNT10A, USP6, KIR2DL3, APEX1, C14orf180, GNRHR, NR1H2, OBP2A, OR9G4, UNC79, ZBTB5, RHPN2, ZNF408, KCNG2, KRT10, MRGPRX4, OR4A47, PKD1, TJAP1, KRTAP13-2, ANO7, IGSF3, TUSC1, FASTKD1, ZNF785, TMEM52, PCK2, RNF175, DEFB132, SPATA21, AKAP9, L3HYPDH
Column: 41467_2017_2688_MOESM15_ESM.xlsx-b_MuSic_singles-Supplementary_Dataset_13_MuSic_identified_genes
Caption: 26 genes were identified as significantly mutated (MuSiC39 with FDR < 0.1; Supplementary Data **13**)  Supplementary Data 13

Genes (100): RMDN1, ZHX1, KMT2C, RAB2B, SCEL, PRB4, MDGA1, CYP46A1, AP1G2, LRP12, TMEM74, LGI3, DENND3, VPS13B, PGM3, JAK1, SOSTDC1, PCNT, BMP5, MYL10, SORBS3, MMP27, KMT2D, NOTCH1, ATM, LAYN, C6orf136, STC1, PRAMEF11, NRG1, CREB3L2, DYNC1H1, TRMT9B, FASTK, ATXN2, RASEF, NBPF1, CABP2, FBXO43, CD53, NFIB, RDX, FYB1, CYRIB, OR1J4, AKAP12, LRRC14B, GPR61, RIMS2, POTEG, POT1, ENPP1, IQSEC1, NTF3, ZNF189, HNF4G, LY6D, MIOS, FHL5, DOCK5, PTHLH, SCUBE3, FNTA, EYS, DEK, SETD5, DOP1A, RAB38, MROH2B, NHERF1, SLC30A8, SMARCA2, PHF3, BNIP5, ADRB3, KPNA5, SLC25A27, PDCD6IP, RPGRIP1, PCM1, RNF20, MROH5, ZFHX4, TIAM2, MDN1, WNT7A, ASXL1, CHRNA6, ADRA1A, ADAM30, ADAMTS16, C8orf76, CHD7, DNAAF11, MMUT, C1orf185, EZH2, CALHM6, GGT1, ZNF318
Column: 41467_2017_2688_MOESM17_ESM.xlsx-a_LOF_GOF_-_sCNA-Unnamed_1
Caption: (19/54 WES cases) and the histone-Lysine N-methyltransferase EZH2 (3 cases; Fig. 4f, Supplementary Data **15**)  Supplementary Data 15

Genes (69): ASH1L, BCO2, DNASE1L1, TPTE2, IL1RAPL1, CCDC43, CCDC51, CEP250, LSM12, CD300A, RTL9, CFH, PTGER4, FAM149B1, RBM10, RGS9, SNAP23, NTRK1, AGBL2, GOLGA1, ADAMTSL3, PDE12, CAPN6, PARP14, SLC9A2, SLC30A10, TRAPPC4, RAPGEF6, ACSL4, MPHOSPH9, WDR73, OPHN1, TGM5, CXCR5, MYO7A, MORF4L2, ATXN2, PRAMEF6, RBM5, PLEKHG4, CDC27, MAOA, SPIDR, KIAA1217, ELAVL4, IGF2BP1, BCAS3, SERPINC1, TKTL1, SBNO1, KCND2, USP54, CCNQ, STAT5B, BARX2, KPNA7, FREM3, STAB1, FREM2, COL6A5, L1CAM, RBM6, GRIA2, SLCO2B1, ORC6, REV1, TMEM94, ATM, COL6A6
Column: 41467_2017_2688_MOESM17_ESM.xlsx-b_LOF_GOF_-_UPD-Unnamed_1
Caption: (19/54 WES cases) and the histone-Lysine N-methyltransferase EZH2 (3 cases; Fig. 4f, Supplementary Data **15**)  Supplementary Data 15

Genes (78): HDAC3, ELP3, SMYD4, HDAC7, NCOA2, CLOCK, SETD1A, KAT5, KAT2B, SETD3, SETD1B, SIRT5, NCOA3, HDAC1, DOT1L, TAF1, NSD1, PRDM2, KAT6A, EP300, SMYD2, HDAC2, KAT6B, HDAC5, HDAC6, HDAC10, ASH1L, SETD6, KMT2E, SIRT4, SUV39H1, SIRT6, SUV39H2, SETMAR, SIRT7, KAT8, SETD7, HDAC8, SETDB2, TRDMT1, DNMT3A, KMT2A, SIRT2, SMYD1, GTF3C4, SETBP1, SIRT1, SETD2, KMT5A, SETD4, SMYD3, KAT7, SETDB1, SET, KMT5C, SIRT3, ATF2, EHMT1, KAT2A, KMT2C, CREBBP, HDAC11, SMYD5, SETD9, HDAC9, DNMT1, HDAC4, DNMT3B, KMT2B, SETD5, NCOA1, KMT5B, HAT1, KMT2D, EZH1, EZH2, EHMT2, GTF3C1
Column: 41467_2017_2688_MOESM22_ESM.xlsx-Epigentic_Factor-Supplementary_Dataset_20_Analyzed_genes_encoding_epigenetic_modifiers
Caption: T-PLL (red: lesion present, blue: lesion absent, gray: not analyzed). Chromosomal complexity: moderate with <**20**  Supplementary Data 20

Genes (13): EED, HAL, USP9X, SAMHD1, ATM, MIOS, ZNF493, BEX1, CNTN5, FASTK, CRAMP1, RAB38, AR
Column: 41467_2017_2688_MOESM16_ESM.xlsx-WES_pairs_VAR_80-Unnamed_7
Caption: cellular prevalence >80%, thus most likely represents a common driver in T-PLL (Supplementary Data **14**)  Supplementary Data 14

Genes (482): ITPRID2, GIMAP5, PHF23, OSER1, ZBTB21, SCD, CDK10, CPVL, TSFM, MAD2L1BP, HMGXB4, ZNF322, CBL, ZBTB10, BLOC1S2, ASB7, ABCA1, PDE4D, AAR2, CDCA4, RIPOR2, FLI1, IRF2BP2, ZBTB43, HIP1R, RPUSD3, HIF1A, RIOK2, SKP1, TP53INP2, SNX27, ANXA7, RWDD1, RALA, AKTIP, H2AC8, RAB40C, DNAJB9, NGDN, LYZ, FBXW7, PTPRF, GIMAP6, TRAPPC11, GTF3C4, VCPKMT, ATG14, YWHAB, EXOC2, DDX21, TUBB6, TFB2M, CDC42EP4, WBP11, THUMPD2, DNAJC2, COX10, ZNF248, MOB4, HMGB3, BCLAF1, IL10RB, TCAF2, CRYZ, AIDA, POMC, SPRY1, CASZ1, POLR1F, PNPLA8, NSFL1C, EXOSC9, ILF2, RAD23B, PPTC7, BCL7B, FYN, NRBF2, SRP19, SLC71A1, ZHX2, ARL4A, PPP1R8, AKNA, TTC13, RNF213, DTX2, MNT, PARN, NFKBIA, EAF1, C3orf38, OXR1, HSPA14, GLT8D1, UBE2L3, RAB21, CTSC, FOXO3, SH2D3C, H3C7, BAZ2B, ZSWIM6, CRY2, PRC1, SLC30A5, FBXO11, HBP1, FXR1, COA3, PHF5A, LARP4B, AHSA1, RAB30, DUSP8, KLF10, WDR48, MIDEAS, PRNP, FBXO3, CHCHD4, SLC37A4, YTHDF3, SH2B3, PIM3, PLK4, GNA13, COPS3, PIK3C2A, RORA, RNMT, CDC5L, ZW10, IP6K2, ITM2C, SLC25A20, ACTR3, HNRNPDL, EXT2, NFATC3, CSNK1G3, PER2, CPSF2, GLS, SBDS, CCM2, MED13, AIFM1, MAPK6, DYNLT3, GIMAP8, LRATD2, UBAC2, RPS6KA1, PPP2CA, SDHD, HNRNPA2B1, SERINC1, ACSL5, PCMT1, HROB, ACSL3, SPTY2D1, CLIP4, SMC3, EIF4H, NMT1, EIF2AK3, RASA3, MMD, SLAMF6, MRPL44, SKA2, BTG3, SLC4A7, BCL2, EIF5, SPRTN, RMND5A, RB1CC1, H2AX, ARID4A, IQGAP1, TOR1AIP1, TMPO, NPAT, ZMYM6, LPAR2, ETS1, CUL4A, VPS37D, WHAMM, UBE2G1, NCOA3, CAP1, ISCA1, TMEM254, DYNLL1, PEAK1, RAB2A, PITHD1, ZSCAN32, DYNC1I2, YTHDF2, DUSP11, COPB2, TBC1D15, SLC71A2, PIK3CA, AFDN, FBXL16, DDB1, HSD17B4, RAB10, TNPO1, LDLR, NAA30, BUB3, ZFP91, PNO1, CENPN, POMGNT2, TRIM5, ZNF136, MTLN, MRPL20, KLF6, CDK7, PBK, KLHL22, H2AZ2, DNAJC25, EP300, PRKAR1A, SLC40A1, MATR3, PSMC2, DPAGT1, APBB1IP, VIRMA, CRY1, TRPV2, SESN1, PLEKHF2, RPA2, LRRC37B, JADE1, UTP18, SDE2, PLEKHM2, SYS1, USP30, UBE2D3, NR1D2, ZNF792, SENP2, COQ10B, IGF2R, ARPC5, ELK4, ZCCHC17, RPF1, HPCAL1, ANXA2R, DHX9, UBE2D2, DPM1, ZNF263, HM13, H3C10, RNF10, TFG, POLR2D, CDC14A, PCNX4, ALDOC, HIPK2, ACAT1, PSMD6, BAZ1A, CLOCK, RPL32, SRSF10, NUB1, KLHL11, ODAD4, DCP1A, NUP43, RAB22A, CSTF3, TXLNG, MBIP, NAA20, NOTCH1, P2RY8, PARP4, ILF3, TLN1, TTC39C, KDM2A, TRIP11, NAF1, DCAF7, ZNF410, PPM1A, RALBP1, ARHGAP9, GLG1, BNIP2, MXI1, PRDM2, ETF1, PRKAA1, VPS41, NGRN, SPTAN1, TFAM, KBTBD8, TADA1, ABCC5, PAK2, COPS8, HDIP1, RIPK3, FAM120B, NLRX1, BHLHE40, RUVBL1, IFNAR1, CBR4, AKAP8, PLEKHM1, KPNA2, MAX, TRIM4, ATL2, RESF1, TIMM23, ING3, SAAL1, BNIP1, CWF19L2, SPATA2, AARS1, ACO1, CNIH2, NVL, DHRS3, FEM1B, DEXI, BAG4, GRPEL1, COPS2, ZXDA, TMEM59, CYB5B, DSTYK, H2BC12, PRMT2IP, COL9A2, TNFRSF21, MBP, TET2, ZNF326, CTC1, SLC5A3, TMEM11, PTPN6, DNAJC24, TTC17, VAPA, ISCU, NCAPH2, GTF2B, RASAL3, CDK2AP2, SLC25A26, MVB12B, KLF9, KLHL6, RELB, ZNF655, SMIM13, PLRG1, GABPB1, PPIF, MASTL, CDKN1A, OTUD4, OAS2, ATAD2, ZBTB5, ACBD3, CHPT1, BLOC1S5, EIF1, ZNF207, LLPH, SON, CWC25, MUL1, MRPL22, RASA1, WDR43, HPS1, LRRC8C, PSMD9, ARHGEF3, FOXRED1, SIPA1, CA5B, NCKAP1L, UQCRFS1, PTPN1, WIPF1, JOSD1, VWCE, RANBP2, CTNNAL1, PDE7A, FAM133B, DHX40, KMT2E, TFIP11, MMS19, PSMD12, MED30, KANSL2, USP42, AP1M1, ATXN2L, ITK, ARHGEF2, TP53BP2, SPHK2, SLC8B1, RAE1, METTL13, RAMAC, ARHGAP30, MARCHF5, TOMM20, EPG5, MORF4L1, NUP54, MB21D2, EOLA2, ITPKB, PATL1, SLC25A36, LONRF3, RAB11FIP2, GFOD1, ADNP2, RAB5B, M6PR, RAB7A, RSBN1L, DDX24, MB, TMEM223, DUSP10, EIF1B, CIRSR, CD83, CD47, TUFT1, TXLNA, PIGA, RIOK1, ZMYM1, PCID2, REXO2, GIMAP4, RCE1, HINFP, ATP6V0E1, NXT1, DDX47, SETD3, AMFR, IDS
Column: 41467_2017_2688_MOESM11_ESM.xls-b_Overlap_chr_11_and_ATM-Unnamed_1
Caption: with dysregulated SLAMF6 or chr.8 MAR with reduced CTLA4 (Supplementary Fig. 5a–c, Supplementary Data 8,**9**)  Supplementary Data 9

Genes (310): ALDOA, LRRC45, ZNF831, EEIG1, ADCY3, NCOA1, LAG3, SON, CHD7, EFCAB14, RBIS, ASAP1, AIG1, LRWD1, ETV3, IRF2BPL, GLRX5, ANKRD55, MX1, CREBZF, MRPL13, CUTA, C1orf21, PDZD4, DCXR, H4C16, PRKDC, FAM131A, PTP4A3, BIRC3, TNFAIP3, RECQL4, ADGRG7, MACROD1, STOM, FYN, GNG2, PABPC1, DCTPP1, FYCO1, LAMP2, ZCCHC14, TMEM9, C8orf33, FAHD1, PKD2, EIF3H, INTS6, DDHD2, IGFBP5, PRRT1, SCD5, ATL1, ATG101, MED30, SNTG2, PANK1, HIF1A, NAP1L3, OPLAH, CD9, APOD, OSGIN2, ZNF34, CENPV, MTERF3, CSTF1, SLF1, NUDT11, DMRT2, SLC22A23, XRN2, COX6C, H2BC12, ITM2A, CKAP2, TPD52, CDHR3, CD8A, TSKS, XBP1, RASA2, PLPP1, ING5, FHL1, WWP1, LPAR1, ZDHHC14, CTSW, ABCB1, NKD2, ZNF16, PTGDR, TMSB15B, BMI1, SOCS2, AK2, DEAF1, FBH1, NR2C1, CABLES2, TMEM177, EXT1, ABHD14B, PTPN12, FASLG, TRO, AGO2, SNX29, LGR6, RTKN2, HSP90AB1, NSG1, ASCC3, DUSP12, IL18BP, LIPT1, WDR37, HDAC7, H2BC5, OPN1SW, DBNDD1, CMTM6, AKAP7, ENKD1, FZD6, THBS3, NOP56, LBR, UNC119, SPG7, ALOX12B, NFAT5, MTFR1, MAN1C1, NXPE3, TAF4B, SELENOM, WDR97, COL18A1, TSNAX, KLK3, ENOSF1, PRKCB, DIP2A, RASSF6, KCNMB2, CEACAM1, SCRIB, RTL6, ERCC6L2, SYNGR1, SMAD7, FBXO32, CCDC50, VPS28, DDX17, ZDHHC23, IKZF3, EIF3B, ELAPOR1, STON1, AMMECR1L, TRAP1, VARS2, BTBD17, BMP1, WDR74, SVIL, VNN2, ZNF311, HSF4, HMGA1, LYRM2, SERTAD3, UBR5, RHPN1, LRATD2, TPP2, F2RL1, CCDC136, TNFSF9, AZIN1, RBM12B, BYSL, EYA2, OXR1, KIFC2, IL40, RHOC, ATP6V1H, DYNC2I2, PPP1R16A, INSIG1, H2BC21, CLIP4, STX2, DIABLO, MAF, LRRN3, CSPP1, FBXO2, STARD3NL, CTLA4, RSRP1, LMO4, PALLD, FAAH, COPS5, TBCD, TMEM131L, CTNNA1, WDR5, CHRAC1, DTHD1, H2BC11, GALNT10, TNIK, KAT6A, NABP1, CXorf38, HSF1, MAP6D1, IL16, C3orf38, H2AC6, SLC5A10, CPEB4, TGS1, SLC16A3, EEF1D, PRR5, APOL3, RNF125, DLG3, LARP1B, BRWD1, PGGHG, RPP25, LYAR, VAV3, ZC3H3, IL12RB1, NSD1, RHOBTB1, DNAAF5, LGALS3BP, SLC35G1, EVPL, DYRK1A, OXLD1, CUL4B, PUF60, FAM13A, RNASE8, PGAP6, KISS1R, NCDN, PLAG1, ERP29, IL12A, AP3M2, ASIC1, IL2RA, FLNB, CEBPB, RNF227, OPRL1, MAF1, INTS8, HCST, FBXL5, EBAG9, MYO16, PTMS, L3MBTL3, PCCA, ALG3, CHCHD7, MRPL15, LY6E, SYTL2, SLC2A8, ZNF10, RAD21, CNN2, COL6A3, MPDU1, FGFBP2, TBPL1, MYC, POP1, PTDSS1, ARMCX1, H1-3, OTUD6B, ADAM19, H2AC21, H2BC15, ME3, TSPAN9, IFI27L2, RAB11FIP1, NSMAF, MSX1, RIMS3, PEX6, ABTB3, NAPSA, LDOC1
Column: 41467_2017_2688_MOESM11_ESM.xls-c_AGO2_fc_1_5_p_0_05-Unnamed_7
Caption: with dysregulated SLAMF6 or chr.8 MAR with reduced CTLA4 (Supplementary Fig. 5a–c, Supplementary Data 8,**9**)  Supplementary Data 9

Genes (60): VAV3, SERTAD3, PRRT1, TBCD, MYC, BYSL, MED30, UBR5, TMEM70, BIRC3, FZD6, BTBD17, ITM2A, FHL1, PRKCB, FBXO32, RAD21, PTGDR, XRN2, RHPN1, CHRAC1, LRATD2, DLG3, CTNNA1, ARRB1, SCD5, FASLG, EIF3B, ALG3, PABPC1, CTLA4, SON, HSP90AB1, EYA2, AGO2, PTDSS1, RIMS3, ZNF10, RRS1, BOP1, HCST, C8orf33, TMEM131L, PALLD, LGALS3BP, ARMCX1, EBAG9, KIFC2, LAG3, SYTL2, PGGHG, IFI27L2, CENPV, TGS1, ATL1, CEBPB, LAMP2, PTPN12, PDZD4, CHD7
Column: 41467_2017_2688_MOESM11_ESM.xls-d_Overlap_Chr8_and_AGO2-Unnamed_1
Caption: with dysregulated SLAMF6 or chr.8 MAR with reduced CTLA4 (Supplementary Fig. 5a–c, Supplementary Data 8,**9**)  Supplementary Data 9

Genes (290): TBPL1, DDX17, EVPL, SLC5A10, SLC2A8, NSG1, TPD52, SOCS2, CUTA, GALNT10, MAF1, VNN2, C3orf38, ZC3H3, RALGPS2, PLAG1, IGFBP5, CPSF1, ENKD1, H2AC4, DCXR, PLPP1, DTHD1, KCNMB2, CXorf38, SYNGR1, GNG2, FAAH, KLK3, FBH1, MTERF3, CD9, TMEM9, RBM12B, CSTF1, EIF3H, H2BC15, WDR74, APOD, HDAC7, DNAAF5, MAP6D1, DGAT1, AMMECR1L, MAF, ADCY3, CD8B, PGAP6, CPEB4, DIP2A, ADGRG7, PANK1, ERCC6L2, H2BC11, CNN2, ABTB3, ADAM19, OPRL1, TRO, H2BC21, FGFBP2, TAF4B, APOL3, DIABLO, SLC22A23, ALOX12B, NFAT5, ERP29, NAP1L3, HSF1, ZCCHC14, FAM131A, OXR1, HIF1A, MSX1, DYNC2I2, ENOSF1, NUDT11, RTKN2, HMGA1, LYAR, STOM, H3C10, H4C16, INSIG1, TSPAN9, MRPL13, NCDN, AZIN1, IL12RB1, FYN, ADCK5, ABCB1, MRPL15, H2BC5, PEX6, INTS8, ENC1, H2BC12, TRIOBP, CEACAM1, MTFR1, RASA2, WDR37, PRR5, ATG101, XBP1, ASAP1, IL12A, TNFAIP3, MPDU1, MACROD1, COX6C, CDHR3, AK2, RHOBTB1, LY6E, KISS1R, CUL4B, CABLES2, DBNDD1, DDX3Y, FBXO2, IKZF3, IRF2BPL, VPS28, TMEM177, DMRT2, TPP2, HSF4, RPP25, LPAR1, IL16, RASSF6, SLF1, RHOC, PKD2, ZDHHC23, SLC16A3, H4C5, RAB33B, CSPP1, BOLA1, TSNAX, LMO4, SPG7, PRKDC, LYRM2, BMP1, JSRP1, INTS6, OPN1SW, CTSW, STARD3NL, H2AC21, OSGIN2, FBXL6, H2AC12, NKD2, VARS2, BMI1, RTL6, BRWD1, PLD6, NXPE3, FAM13A, RECQL4, COPS5, AIG1, ANKRD55, EFCAB14, MROH6, NSMAF, FYCO1, H2AC6, ELAPOR1, PTPN14, C1orf21, PUF60, ZNF658, CCDC136, LGR6, LRRN3, IL40, TNFSF9, NCOA1, MYO16, H2AC17, SMAD7, COL18A1, SVIL, STX2, ING5, LRWD1, NDUFB9, LIPT1, DEAF1, TNNI3, MAN1C1, MX1, PTMS, WDR97, NSD1, YME1L1, LRRC45, GLRX5, COMMD5, H1-3, DYRK1A, SCRIB, ZNF791, EEIG1, ZDHHC14, CCDC50, TMSB15B, H2AC20, OPLAH, TAF15, ASIC1, LDOC1, CREBZF, H2AC18, NABP1, TSKS, ZNF16, CMTM6, DCTPP1, ATP6V1H, FAHD1, FLNB, UNC119, CD8A, TNIK, H3C3, SDR39U1, OXLD1, NR2C1, IL18BP, ASCC3, RSRP1, TMEM107, EXT1, EEF1D, TRAP1, AP3M2, L3MBTL3, ZNF311, ZNF34, ETV3, SNX29, F2RL1, WWP1, ME3, FBXL5, STON1, CHCHD7, LBR, H2AC8, CKAP2, ALDOA, PYROXD1, POP1, SNTG2, PHLDB2, DDHD2, RBIS, NOP56, WDR5, THBS3, PCCA, KAT6A, CLIP4, IL2RA, RAB11FIP1, OTUD6B, RNASE8, SYNRG, RNF125, DUSP12, FBXL8, PTP4A3, NAPSA, AKAP7, COL6A3, LARP1B, PDCD1, ABHD14B, ZNF831, PPP1R16A, SLC35G1
Column: 41467_2017_2688_MOESM11_ESM.xls-d_Overlap_Chr8_and_AGO2-Unnamed_2
Caption: with dysregulated SLAMF6 or chr.8 MAR with reduced CTLA4 (Supplementary Fig. 5a–c, Supplementary Data 8,**9**)  Supplementary Data 9

Genes (56): MAP3K13, SF3B6, UBXN11, UBR5, BAG6, TESK1, EPN1, TRIM22, KLF10, CDS2, ELK1, OAZ1, PSMC2, H2AC20, ZC3H3, SAMHD1, CGGBP1, KLC3, PTPRCAP, KANSL1, DDX5, AMDHD2, HSPA1L, GNG2, GATD3, TNFRSF25, DLGAP4, GLRX5, THRA, ARHGAP32, THAP3, PRG4, ILF3, TMEM86A, ZC3H11B, PLA2G6, NCK2, SMARCB1, PLEC, GNAQ, SUDS3, RNF126, MTAP, MAD1L1, UVSSA, EDF1, MAMDC4, PPP4R1, TCL1A, FUT5, NAA38, GALM, DDTL, IRAG2, KLF13, PHF3
Column: 41467_2017_2688_MOESM13_ESM.xlsx-Fusiontranscripts_-_WTS-Unnamed_1
Caption: = 3 revealed a high heterogeneity among cases. COSMIC listed SVs recurrently affected chr.8, **11**  Supplementary Data 11

Genes (57): SRSF7, C3orf38, NRXN2, ZC3H11A, CD72, GRINA, MAEA, AZIN1, APOM, AP4B1, NR1D1, EEF1D, MLLT6, RABL6, DDT, U2AF2, ZFTRAF1, UXT, NDUFA11, ARL17A, PTBP1, B2M, MAFK, JAK2, CD52, DNM1L, PTP4A1, SOCS2, PARP10, TM9SF4, ATP6V0C, PLEKHG5, SUMO3, KLF2, CORO1B, CYB5D1, NEB, PHPT1, DYNC1I2, DPP6, FAM228B, HSPA1A, CBX7, FAM120A, H2AC21, ZNF350, TMEM41A, PRR4, SHARPIN, PICALM, TPR, ERCC2, SLC44A2, USP36, IL17RA, KLF16, IGSF22
Column: 41467_2017_2688_MOESM13_ESM.xlsx-Fusiontranscripts_-_WTS-Unnamed_4
Caption: = 3 revealed a high heterogeneity among cases. COSMIC listed SVs recurrently affected chr.8, **11**  Supplementary Data 11

Paper: PMC5814445 (part 7 of 7)
